Paper: PMC5678086
Source: Rummagene, which extracts columns of genes from supplementary tables. Genes are given as human symbols even where the study used another organism, and not in the table's order.

Column: 41598_2017_Article_14358.nxml--Protein_ID
Caption: It may be noted that all differentiated stem cells showed a major peak at 34**2**  List of the proteins present in the secretome of BMSCs and DMSCs with their specific function in context of hepatic lineage development and differentiationAPCPEG10ABCB4APOBRAPOALPALRP6LRP10LRP5LRP4GAS6LRP1LRP1BLRP8LRP3APOC3HNF4GOSMHGFR
Genes (18): LRP8 LPA LRP1B ABCB4 LRP10 PEG10 MET HNF4G LRP4 LRP1 GAS6 APOBR OSM LRP6 APC APOC3 LRP3 LRP5
